Paper: PMC7409490 (part 2 of 5)
Gene lists read by software from the paper's tables and supplementary files (Rummagene). Names were converted to human gene symbols, whatever the organism studied; row order is not kept.

Column: 13045_2020_933_MOESM2_ESM.xlsx-Table_S9-Unnamed_13; 13045_2020_933_MOESM2_ESM.xlsx-Table_S11-Unnamed_13
Caption: Fifty two NDMM patients were consented with IRB approval for bone marrow aspirates for CD**1**  Additional file 2. Supplementary Information-2
Genes (1226): ABCC4, ABI3BP, ACACA, ACACB, ACKR2, ACP6, ADAM12, ADAMTS12, ADAMTS14, ADAP1, ADAT1, ADD1, ADGRA1, ADGRA3, ADGRL2, ADTRP, AFG3L2, AGFG1, AGO2, AGPAT3, AGPS, AGTPBP1, AHCTF1, AIG1, AIPL1, AK2, AKAP10, AKAP13, ALG13, ALS2CL, AMMECR1, ANAPC10, ANK3, ANKFY1, ANKRD50, ANO5, ANP32B, ANPEP, APBA3, APOL6, AQR, ARAP3, ARFGEF1, ARG2, ARHGAP28, ARHGAP35, ARHGAP4, ARHGAP42, ARHGAP5, ARHGEF2, ARHGEF28, ARHGEF3, ARHGEF9, ARID1B, ARID4B, ARIH1, ARIH2, ARMH1, ARPC5L, ARRDC4, ARTN, ASB10, ASH1L, ASPSCR1, ASXL1, ATF6B, ATM, ATP13A4, ATP5MJ, ATP8B1, ATXN1, AURKAIP1, AXL, B3GALT6, BANK1, BANP, BASP1, BBS2, BBS9, BCAP31, BCL11A, BCL2, BCL6, BCOR, BIRC5, BMP6, BMP7, BMP8B, BMPR2, BOLA1, BPIFA2, BPTF, BRD4, BRD8, BRI3BP, BTBD1, BTBD10, BTBD3, C11orf58, C12orf57, C20orf203, C5AR1, C6orf136, CABP1, CABP5, CACNA1F, CACNB1, CACYBP, CADM3, CADPS2, CALML3, CALN1, CAMK1D, CAMK2D, CAPN3, CAPN9, CAPRIN1, CARD6, CARF, CASK, CASP10, CASP8AP2, CAST, CAV2, CBFA2T2, CBL, CBR4, CBX5, CCDC14, CCDC152, CCDC22, CCDC59, CCDC88A, CCL5, CCND1, CCND2, CCNT1, CCNT2, CCNY, CCSER1, CCT3, CCT6A, CD19, CD200, CD226, CD300A, CD36, CD53, CD6, CD79A, CD82, CD99L2, CDC14B, CDC42, CDC6, CDCA7L, CDH23, CDK19, CDK5R2, CDK5RAP2, CDKL3, CDKN1A, CDKN1C, CDKN3, CDX1, CDYL, CELF2, CENPF, CENPN, CENPV, CEP15, CEP350, CERS5, CERS6, CFAP298, CFAP46, CFAP74, CFAP97, CHD2, CHD9, CHID1, CHLSN, CHRM1, CHST13, CHSY3, CIRBP, CKAP5, CKS1B, CLCN3, CLDN11, CLIC3, CLIC6, CLIP1, CLMN, CLN6, CLNS1A, CLPP, CLPTM1L, CLSTN2, CLTCL1, CMA1, CMKLR1, CMTM6, CNKSR1, CNKSR2, CNOT10, CNOT6, CNPY3, CNR2, CNST, CNTN1, COG5, COL11A2, COPS6, CORO1B, COTL1, COX7B, CPEB4, CPNE8, CPSF3, CRBN, CREB1, CREB3L1, CREBRF, CREBZF, CRIM1, CRY1, CSNK1D, CSTA, CTNNA1, CTSH, CUL4B, CUL5, CUX1, CXADR, CYB561, CYBC1, CYGB, CYP1B1, DAZAP1, DCBLD1, DCLRE1A, DDAH1, DDHD1, DDR1, DEPTOR, DERL3, DGAT1, DGAT2, DGUOK, DHX30, DIDO1, DIRAS1, DKC1, DLG1, DMD, DMXL1, DNAAF5, DNAH1, DNAH3, DNAH7, DNAI2, DNAJA4, DNAJB13, DNAJC1, DOCK1, DOCK3, DPH6, DPM3, DRC9, DRP2, DST, DTD1, DTNA, DUSP18, DUSP22, DUSP7, DYNC1H1, EBF1, EBNA1BP2, EFNA1, EFTUD2, EGFR, EHBP1L1, EIF3A, EIF3B, EIF3D, EIF4E3, EIF4G3, ELOVL7, EML4, ENPP2, ENTPD2, EP300, EP400, EPHA4, EPHA6, EPHA8, EPHB6, EPHX2, ERBB4, ERC1, ERI2, ERICH1, ERN1, ESRP1, ESRRB, ESRRG, ETFA, ETS1, EVL, EXOC3L2, FAH, FAM117B, FAM120C, FAM133A, FAM169A, FAM178B, FAM20B, FAM241A, FAR1, FAR2, FARS2, FBL, FBLN2, FBN3, FBXL18, FBXL6, FBXW10B, FCHO2, FCN1, FER, FFAR2, FGF13, FGR, FHDC1, FHIP2A, FHL1, FLNA, FLVCR1, FLVCR2, FMNL2, FNDC3B, FNIP2, FOXN1, FOXN4, FOXO3, FPR1, FRMD6, FRRS1L, FUBP1, FUS, FUT3, FUT6, FUT8, FXR1, FZD8, GALK1, GALNT2, GAS1, GAS2, GATA2, GATAD1, GBGT1, GCC1, GCK, GDAP1, GDF3, GFI1B, GFM1, GFRA3, GGA1, GGCX, GGNBP2, GIT2, GJC1, GM2A, GNAO1, GNAS, GNB1, GNL3L, GNPTG, GOLGA2, GOLIM4, GPATCH2, GPATCH4, GPBP1L1, GPM6A, GPR12, GPR137B, GPR155, GPR173, GPR50, GPR55, GPRC5D, GRB10, GRID1, GRIN2C, GRIN2D, GRIP1, GRPEL1, GSAP, GSPT1, GSTM5, GSTO1, GTF2H4, GTF3C3, GYPA, H1-7, HABP4, HAGH, HAUS1, HAUS6, HBM, HCK, HDAC1, HDDC2, HEATR1, HECTD1, HEG1, HELLS, HEMK1, HEPACAM, HIF1A, HIPK2, HIVEP3, HLA-B, HLA-DMA, HLA-DOA, HLA-DPB1, HLA-DQB2, HMGCR, HNF4A, HNRNPC, HNRNPD, HNRNPLL, HNRNPM, HOMER1, HOMER2, HOOK2, HOXA5, HOXB3, HOXB7, HOXC4, HP1BP3, HPSE, HR, HRH3, HS3ST3B1, HSPA9, HTATSF1, HTR4, IARS1, ICAM1, IFI30, IFITM10, IFRD2, IFT122, IFT43, IFT54, IFT81, IGF1, IGF2BP3, IGFBP7, IGLL5, IKBKB, IL12RB1, IL16, IL21R, IL2RB, IL4R, IL6ST, ILF3, ILKAP, IMMP2L, ING5, INPP4A, INPP5E, INSR, INTS15, IP6K2, IPO5, IQCK, IQSEC3, IRAK1, IRF2BPL, ISLR2, ITGAL, ITGAM, ITGB2, ITGB3, ITPKB, ITPR1, ITPR2, ITPRIPL2, IVD, JAG1, JAK1, JAK3, JMJD1C, KAT6B, KATNA1, KCMF1, KCNE3, KCNJ5, KCNK12, KCNMB1, KCNQ5, KCTD15, KCTD3, KDELR3, KDM4B, KDM6A, KHDC4, KHDRBS1, KIAA0513, KIAA1217, KICS2, KIF11, KIF14, KIF18B, KIF2A, KIF9, KLHL20, KLK11, KLK13, KLK2, KLK4, KMT2A, KMT2B, KMT2C, KPNA6, KRABD4, KRT78, LAG3, LAMC3, LAMP1, LARP4B, LARS2, LCN10, LCNL1, LCP1, LDHB, LDLRAP1, LEPROTL1, LGALS8, LGR4, LIG3, LILRA2, LIPT1, LLGL1, LMLN, LMX1A, LONP1, LPAR5, LPGAT1, LRATD2, LRBA, LRG1, LRP10, LRP12, LRPPRC, LRRC32, LRRC43, LRRC47, LRRK2, LSM14A, LSM4, LSM7, LTBP1, LTBP3, LUC7L, LUC7L3, LURAP1L, LYN, LYZ, LZTS3, MACROD2, MAEA, MAGEC1, MAN1C1, MAP2, MAP3K19, MAP3K3, MAP4, MAP6, MAP9, MAPK12, MAPK14, MATR3, MBNL2, MCAM, MCC, MCM2, MCM4, MCM5, MCM6, MCM8, MCPH1, MDM2, MDN1, MECR, MED13L, MEGF11, MELK, METTL15, METTL3, MEX3D, MFN2, MGST1, MIA2, MIA3, MIB2, MKLN1, MKNK2, MKX, MLLT3, MNDA, MRAP, MRPL1, MRPL10, MRPL11, MRPL20, MRPL33, MRPS35, MRTO4, MSH2, MSH6, MSI2, MSN, MTA1, MTDH, MTMR1, MTMR4, MTPAP, MTSS1, MTUS1, MUC12, MUC5AC, MUC5B, MXRA8, MYEF2, MYH11, MYLK2, MYO6, NAA25, NADSYN1, NAP1L1, NAT10, NBEA, NCAM1, NCEH1, NCLN, NCOA2, NCOR2, NDE1, NDNF, NDUFA12, NDUFA13, NDUFA3, NDUFB7, NDUFC2, NDUFS2, NDUFS7, NDUFS8, NELFB, NEMP1, NEO1, NFAM1, NFE2L1, NFIB, NHERF1, NIT2, NKAP, NKTR, NKX3-1, NKX6-3, NLGN4X, NLK, NLN, NLRP2, NLRP7, NME7, NMT1, NNT, NOD2, NOL9, NOP14, NPL, NPR3, NR3C1, NREP, NRG3, NRXN1, NSL1, NSUN7, NTPCR, NTRK3, NUCKS1, NUDT3, NUDT5, NUFIP2, NUP133, NUP153, NUP155, NUP37, NUP62, NUP85, NUP88, NUTM1, NXPE1, NXT2, OBSL1, OCIAD1, OCLN, ODF2, OMA1, OPHN1, OSBP2, OSBPL1A, OVGP1, OXSM, P2RX1, P2RX7, PA2G4, PACRGL, PACS2, PADI2, PAFAH1B1, PAICS, PAK1, PAM16, PAN2, PAPOLA, PAPPA, PARD3, PARVG, PATZ1, PCBD2, PCDHA6, PCMTD2, PDCD6, PDE4DIP, PDGFC, PDIA3, PDIA6, PDK3, PDS5A, PDZRN4, PER1, PEX19, PFKP, PHACTR1, PHACTR2, PHB1, PHF2, PHF20, PHF21A, PHLDB1, PHLDB2, PHYHIP, PIANP, PIAS4, PIGC, PIGG, PIGN, PIK3CB, PIK3R5, PIN4, PIRT, PITRM1, PIWIL2, PKIG, PKLR, PKN3, PKP1, PLAAT3, PLAGL1, PLAUR, PLBD1, PLCL1, PLCL2, PLEKHA2, PLEKHA6, PLEKHF1, PLEKHM3, PLK5, PLOD2, PMEPA1, PML, PNKD, PNMA1, POLD3, POLR3K, POLRMT, PPIA, PPM1A, PPP1R14B, PPP2R2B, PPP3CA, PPRC1, PPTC7, PRC1, PRDM12, PRDM15, PRELP, PRKAR2A, PRKCA, PRKCSH, PRKD2, PRKDC, PRKG1, PRODH2, PRPF31, PRPF38B, PRPF6, PRPH2, PRR11, PRR5, PRRC2B, PRRC2C, PRSS21, PRSS33, PRSS8, PRTFDC1, PSAPL1, PSEN2, PSMA4, PSMB9, PSMD10, PSMD2, PSMD4, PSMD8, PSME3, PSME4, PSMG4, PTBP3, PTEN, PTK6, PTN, PTPN1, PTPRC, PTPRG, PTPRK, PTPRN2, PTPRO, PURB, PUS7, PVR, PXDC1, PXYLP1, QTRT1, RAB21, RAB28, RAB6B, RABGAP1L, RANBP1, RAP1A, RAP1GAP2, RAPGEF2, RARB, RASEF, RASL12, RASSF2, RASSF3, RAVER2, RBBP6, RBBP8, RBFOX2, RBM10, RBM18, RBM25, RBM39, RBM8A, RBMS1, RBMX, RBMX2, RC3H1, RC3H2, RCAN1, RCC2, REEP5, RER1, REX1BD, RFTN1, RFX3, RFX5, RGMB, RGS10, RHAG, RHOC, RHOH, RIMS2, RLBP1, RMI2, RNASEH2A, RNASEH2C, RND3, RNF125, RNF135, RNF138, RNF144A, RNF187, RNF213, RNPEP, RO60, RPH3A, RPL35, RPL35A, RPL39L, RPS6KA2, RPS6KC1, RPS7, RPSA, RRBP1, RREB1, RRN3, RRP15, RTN4R, RTP4, RXRA, RYK, S100A12, S1PR3, SAC3D1, SAE1, SAMD12, SAMD4A, SART3, SASH1, SATB1, SATB2, SAXO1, SBF2, SBNO2, SBSPON, SCAI, SCD5, SCIN, SCTR, SDF4, SDHAF2, SDHC, SDK2, SEC16B, SEC24A, SEC63, SEMA4G, SEPHS1, SERPINA1, SETD6, SEZ6L2, SF3B1, SH3BP5, SHC1, SHISA2, SHQ1, SHROOM3, SIGLEC9, SKAP2, SLC16A7, SLC1A7, SLC22A23, SLC22A7, SLC25A16, SLC25A5, SLC27A3, SLC28A1, SLC2A3, SLC2A4RG, SLC36A1, SLC37A1, SLC44A1, SLC4A1, SLC4A8, SLC67A1, SLC7A1, SLC7A8, SLC8A1, SLC9A6, SLC9D1, SLIT2, SLTM, SMAD1, SMARCA2, SMARCA4, SMARCC1, SMC5, SMOC1, SMOX, SMPDL3B, SMURF2, SNCA, SNCAIP, SNRPF, SNRPG, SNX1, SNX12, SOCS7, SON, SORT1, SOX1, SOX13, SPARC, SPEF2, SPEN, SPIN3, SPPL3, SPRED2, SPSB1, SPTA1, SRGAP3, SRRM2, SRSF7, SSR2, ST14, ST3GAL6, ST8SIA3, STAB1, STAG2, STAT5A, STAT5B, STEAP4, STK3, STOM, STON2, STOX2, STRN, STX16, STX6, STX8, STXBP6, SUFU, SULT1A1, SUMF1, SV2C, SWAP70, SYK, SYNCRIP, SYNE1, SYNGR2, TACC3, TACR2, TAF1, TAF4, TAF9B, TAOK1, TBC1D5, TBL1X, TBX5, TCEA2, TCEA3, TCF3, TCF4, TCL1A, TDRKH, TECPR1, TEK, TENT4A, TENT5A, TERF1, TET1, TEX264, TFAP2A, TFDP2, TGM3, TGM7, THBD, THEMIS2, THOC2, TIAM2, TJP1, TKT, TLR8, TMC6, TMC8, TMEM129, TMEM14B, TMEM163, TMEM185A, TMEM192, TMEM235, TMEM260, TMEM41B, TMEM50A, TMEM68, TMEM97, TMOD1, TNFAIP2, TNFRSF13C, TNKS, TNPO1, TNRC6A, TNRC6B, TNS1, TOB2, TOMM20, TOMM5, TOP2A, TOR1AIP1, TPK1, TPM4, TPST2, TPX2, TRA2A, TRAPPC5, TREML4, TRIM2, TRIM29, TRIM5, TRIM50, TRIM56, TRIO, TRIQK, TRMT2B, TRPM6, TRPV2, TSC2, TSPAN18, TSPAN7, TTBK1, TTC27, TTLL7, TTPAL, TUBGCP6, TUSC1, TXNDC2, TYROBP, U2SURP, UBAC1, UBE2D2, UBE2I, UBE2J2, UBE2K, UBE2Q1, UBXN8, UCKL1, UCMA, UGT8, UHRF1, UNC13B, UPF3A, UPK1B, USH1C, USP14, USP30, USP31, USP33, USP34, USP42, USP6, USP7, UTRN, UVSSA, VAPB, VIPR1, VIT, VKORC1L1, VPS13C, VPS28, VPS37B, VPS51, VRK1, VTA1, VWA1, WDFY3, WDFY4, WDR19, WDR4, WDR41, WDR6, WDR62, WDR70, WDR86, WIPI2, WNT5A, WWC3, WWTR1, XPOT, YEATS4, YES1, YY1, ZBED6, ZBTB35, ZBTB44, ZC3H12D, ZC3H4, ZCCHC14, ZCCHC2, ZCCHC24, ZDHHC14, ZDHHC2, ZMYND8, ZNF169, ZNF182, ZNF232, ZNF236, ZNF26, ZNF273, ZNF281, ZNF292, ZNF3, ZNF367, ZNF419, ZNF420, ZNF479, ZNF500, ZNF503, ZNF507, ZNF536, ZNF551, ZNF559, ZNF638, ZNF678, ZNF709, ZNF717, ZNF738, ZNF75D, ZNF789, ZNF800, ZNF81, ZNF827, ZNF843, ZNHIT1, ZNRF3, ZSCAN10

Column: 13045_2020_933_MOESM2_ESM.xlsx-Table_S9-Unnamed_20
Caption: Fifty two NDMM patients were consented with IRB approval for bone marrow aspirates for CD**1**  Additional file 2. Supplementary Information-2
Genes (923): ABCC4, ABHD14B, ABHD17A, ACACB, ACKR2, ADAM12, ADAMTS12, ADAMTS14, ADAP1, ADARB1, ADAT1, ADGRA1, ADTRP, AFG3L2, AGFG1, AGO2, AGPAT3, AHCTF1, AIG1, AIPL1, AKAP10, AKAP13, ALS2CL, ANO5, ANP32B, ANPEP, ANTKMT, APBA3, APPL1, ARAP3, ARG2, ARHGAP28, ARHGAP4, ARHGAP42, ARHGEF28, ARMH1, ARPC5L, ARRDC4, ARTN, ASB10, ASH1L, ASPSCR1, ASXL1, ATF6B, ATM, ATP13A4, ATP5IF1, ATP5MJ, ATXN1, AURKAIP1, AXL, BASP1, BBS2, BCAP31, BCL11A, BCL6, BIRC5, BMP6, BMP7, BMPR2, BPIFA2, BPTF, BRD3, BRI3BP, BTBD1, BTBD10, BTBD3, BUD13, C11orf58, C12orf57, C20orf203, C5AR1, C6orf136, CABP1, CABP5, CACNA1F, CACNB1, CACYBP, CADM3, CADPS2, CALML3, CALN1, CAMK1D, CAMK2D, CAPN9, CAPRIN1, CARD6, CASK, CASP10, CBFA2T2, CBX3, CBX5, CCDC14, CCDC187, CCDC22, CCDC88A, CCL5, CCND1, CCND2, CCNL2, CCNT1, CCNT2, CCNY, CCT6A, CD300A, CD36, CD53, CD6, CD82, CD99L2, CDC14B, CDC42, CDC6, CDCA7L, CDH23, CDK19, CDK5R2, CDKL3, CDKN1C, CDKN3, CDX1, CDYL, CEBPG, CELF2, CENPF, CENPN, CENPV, CERS5, CFAP46, CFAP74, CFAP92, CHD2, CHID1, CHLSN, CHRM1, CHST13, CHSY3, CHTOP, CIRBP, CKAP5, CKS1B, CLDN11, CLIC3, CLIC6, CLIP1, CLMN, CLPP, CLSTN2, CLTCL1, CMA1, CMKLR1, CMTM6, CNKSR1, CNKSR2, CNOT10, CNOT6, CNPY3, CNR2, CNTN1, COL11A2, COPS6, COTL1, COX7B, CPEB4, CPSF3, CRBN, CREB1, CREB3L1, CREBRF, CRIM1, CSNK1D, CSTA, CTSH, CUL5, CUX1, CXADR, CYB561, CYBC1, CYGB, CYP1B1, DAZAP1, DCAF7, DCBLD1, DDR1, DEPTOR, DERL3, DGAT1, DGAT2, DGUOK, DHX30, DIDO1, DKC1, DLG1, DNAH1, DNAH3, DNAH7, DNAI2, DNAJA4, DNAJB13, DNAJC1, DNLZ, DOCK1, DOCK3, DPM3, DRP2, DST, DTNA, DUSP18, DUSP7, EBF1, EFNA1, EFTUD2, EGFR, EID1, EIF3B, EIF3D, EIF4E3, EML4, ENPP2, ENTPD2, EP300, EPHA4, EPHA6, EPHA8, EPHB6, ERBB4, ERC1, ERCC1, ERI2, ERICH1, ESRRB, ETAA1, ETFA, EXOC3L2, FAH, FAM120C, FAM178B, FAM20B, FAR1, FARS2, FBL, FBLN2, FBN3, FBXL6, FBXO28, FBXW10B, FCHO2, FCN1, FFAR2, FGF13, FGR, FHDC1, FHIP2A, FHL1, FLNA, FLVCR1, FLVCR2, FNDC3B, FNIP2, FOXN1, FOXN3, FOXN4, FOXP2, FPR1, FRRS1L, FUBP1, FUS, FUT3, FUT6, FZD8, GADD45GIP1, GALK1, GALNT2, GAS2, GATA2, GATAD1, GBGT1, GCC1, GCK, GDF3, GFI1B, GFM1, GFRA3, GGNBP2, GIT2, GJC1, GNAO1, GNAS, GNB1, GNL3L, GNPTG, GOLGA2, GPATCH4, GPR12, GPR137B, GPR173, GPR50, GPR55, GPRC5D, GRB10, GRID1, GRIN2C, GRIN2D, GRPEL1, GRSF1, GSPT1, GSTM5, GTF2H4, GTF3C3, GYPA, H1-7, HAGH, HAUS1, HAUS6, HBM, HCK, HDAC1, HDDC2, HEATR1, HECTD1, HELLS, HEPACAM, HIF1A, HIPK2, HIVEP3, HLA-DMA, HLA-DOA, HLA-DPB1, HLA-DQB2, HMGCR, HNF4A, HNRNPC, HNRNPD, HNRNPLL, HNRNPM, HOXA5, HOXB3, HOXB7, HOXC4, HP1BP3, HR, HRH3, HSPA9, HTATSF1, HTR4, IFI30, IFITM10, IFNL2, IFRD2, IGF1, IGF2BP3, IGLL5, IKBKB, IL21R, IL2RB, IL4R, ILF3, ILKAP, IMMP2L, ING5, INPP5E, INSR, INTS15, IPO5, IQCK, IQSEC3, ISLR2, ITGAM, ITGB2, ITPRIPL2, JAK1, JMJD1C, KAT6B, KCNE3, KCNJ5, KCNK12, KCNMB1, KCNQ5, KCTD15, KCTD3, KDELR3, KDM4B, KHDC3L, KHDC4, KHDRBS1, KICS2, KIF11, KIF14, KIF18B, KIF9, KLHL20, KLK11, KLK13, KLK2, KLK4, KMT2A, KMT2B, KMT2C, KPNA6, KRABD4, KRT78, LAG3, LAMC3, LAMP1, LAMTOR4, LARP4B, LCN10, LCNL1, LCP1, LGALS8, LIG3, LILRA2, LIPT1, LLGL1, LMX1A, LONP1, LPAR5, LRATD2, LRG1, LRP12, LRPPRC, LRRC32, LRRC43, LRRC47, LSM14A, LSM4, LSM7, LTBP1, LTBP3, LUC7L, LUC7L3, LYN, LYZ, LZTS3, MAEA, MAP3K19, MAP3K3, MAP6, MAPK12, MAPK14, MATR3, MBNL2, MCAM, MCC, MCM2, MCM4, MCM5, MCM6, MCM8, MECR, MED28, MEGF11, MELK, METTL3, MEX3D, MFN2, MIA2, MIB2, MKNK2, MKX, MLLT3, MNDA, MRAP, MRPL1, MRPL20, MRPL33, MRPS35, MRTO4, MSH2, MSI2, MTA1, MTMR4, MTSS1, MTUS1, MUC12, MUC5AC, MUC5B, MXRA8, MYEF2, MYH11, MYLK2, MYO6, NAA25, NADSYN1, NAP1L1, NAT10, NBEA, NCLN, NDUFA13, NDUFA3, NDUFB1, NDUFB7, NDUFC2, NDUFS1, NDUFS2, NDUFS7, NEMP1, NFAM1, NFIB, NHERF1, NIT2, NKAP, NKAPD1, NKX6-3, NLK, NLRP2, NLRP7, NME3, NMT1, NNT, NOL9, NOP14, NPL, NPR3, NR3C1, NRG3, NSUN7, NTPCR, NTRK3, NUCKS1, NUDT5, NUFIP2, NUP153, NUP155, NUP62, NUP85, NUP88, NUTM1, NXPE1, NXT2, OBSL1, ODF2, OPHN1, OSBP2, OVGP1, OXSM, P2RX7, PA2G4, PACRGL, PADI2, PAFAH1B1, PAICS, PAPOLA, PAPPA, PARVG, PATZ1, PCDHA6, PCMTD2, PDGFC, PDIA3, PDIA6, PDK3, PDP2, PDS5A, PDZRN4, PEX19, PFKP, PHACTR1, PHB1, PHLDB1, PHYHIP, PIANP, PIAS4, PIK3CB, PIK3R5, PIRT, PIWIL2, PKIG, PKLR, PKN3, PKP1, PLAAT3, PLAUR, PLBD1, PLEKHA2, PLEKHA6, PLEKHM3, PLK5, PLOD2, PLPP2, PML, PNKD, POLR3K, POLRMT, PPM1A, PPP1R14B, PPP2R2B, PPP3CA, PPRC1, PPTC7, PRC1, PRDM12, PRELP, PRKCA, PRKCSH, PRKD2, PRKDC, PRODH2, PRPF38B, PRPF6, PRPH2, PRR11, PRR13, PRR5, PRRC2B, PRRC2C, PRSS21, PRSS33, PRSS8, PRTFDC1, PSAPL1, PSMA4, PSMB4, PSMB9, PSMD10, PSMD2, PSMD4, PSMD8, PTBP3, PTCD3, PTEN, PTK6, PTPRN2, PTPRO, PVR, PXDC1, QTRT1, RAB21, RAB28, RAB6B, RABGAP1L, RANBP1, RAP1A, RAP1GAP2, RAPGEF2, RARB, RASEF, RASL12, RASSF2, RBBP6, RBBP8, RBFOX2, RBM25, RBM39, RBMX, RBMX2, RC3H1, RC3H2, RCAN1, RCC2, REEP5, REX1BD, RFK, RFTN1, RFX3, RFX5, RGMB, RGS10, RHAG, RHCE, RHOC, RHOH, RIMS2, RLBP1, RNASEH2A, RNASEH2C, RND3, RNF138, RNF144A, RNPEP, RO60, RPH3A, RPL35, RPL35A, RPS21, RPS6KA2, RPS7, RPSA, RRN3, RRP15, RSRP1, RTN4R, RTP4, RXRA, S100A12, S1PR3, SAC3D1, SAE1, SAMD12, SAMD4A, SART3, SASH1, SATB2, SAXO1, SBSPON, SCIN, SCTR, SDF4, SDHAF2, SDHC, SDK2, SEC63, SEMA4G, SEPHS1, SERPINA1, SETD6, SEZ6L2, SF3B1, SHISA2, SHISA8, SIGLEC9, SKAP2, SKIC8, SLC16A7, SLC1A7, SLC22A23, SLC22A7, SLC25A16, SLC28A1, SLC2A3, SLC2A4RG, SLC36A1, SLC37A1, SLC4A1, SLC4A8, SLC67A1, SLC7A1, SLC7A8, SLF2, SLIT2, SLTM, SMARCA2, SMARCA4, SMARCC1, SMC5, SMIM13, SMOC1, SMOX, SMPDL3B, SMURF2, SNCA, SNCAIP, SNRNP25, SNRPG, SNX1, SNX12, SOCS7, SON, SORT1, SOX1, SOX13, SPARC, SPATA31F1, SPEF2, SPPL3, SPRED2, SPSB1, SPTA1, SRGAP3, SRRM2, SRSF7, SSR2, ST14, ST8SIA3, STAB1, STAG2, STAT5A, STAT5B, STEAP4, STON2, STOX2, STRN, STX6, SUFU, SULT1A1, SUZ12, SV2C, SWAP70, SYK, SYNCRIP, SYNGR2, TACC3, TACR2, TAF9B, TALDO1, TBC1D5, TBL1X, TBX5, TCEA2, TCF3, TCF4, TCL1A, TDRKH, TEK, TERF1, TET1, TFAP2A, TFDP2, TGM3, TGM7, THBD, THOC2, TIAM2, TIPIN, TJP1, TKT, TLR8, TMC8, TMEM129, TMEM163, TMEM235, TMEM248, TMEM50A, TMOD1, TNFAIP2, TNFRSF13C, TNPO1, TNRC6A, TNRC6B, TNS1, TOB2, TOMM20, TOMM5, TOP2A, TPST2, TPX2, TRA2A, TRAPPC5, TREML4, TRIM29, TRIM50, TRIM56, TRIO, TRIQK, TRMT10A, TRMT2B, TRPM6, TSC2, TSPAN18, TSPAN7, TTBK1, TTLL7, TTPAL, TUBGCP6, TUSC1, TXNDC2, TYROBP, U2SURP, UBAC1, UBALD2, UBE2I, UBE2J2, UBE2K, UBE2Q1, UBXN8, UCKL1, UCMA, UGT8, UHRF1, UPF3A, UPK1B, UQCC3, UQCR11, USH1C, USP14, USP30, USP31, USP33, VAPB, VIPR1, VIT, VKORC1L1, VRK1, VTA1, VWA1, WDFY4, WDR19, WDR4, WDR41, WDR6, WDR70, WDR83OS, WDR86, WIPI2, WWC3, XPOT, YY1, ZBTB37, ZBTB44, ZC3H12D, ZC3H4, ZCCHC14, ZCCHC24, ZDHHC14, ZDHHC2, ZDHHC21, ZNF232, ZNF236, ZNF26, ZNF273, ZNF281, ZNF292, ZNF3, ZNF367, ZNF419, ZNF420, ZNF479, ZNF500, ZNF503, ZNF507, ZNF536, ZNF551, ZNF559, ZNF678, ZNF709, ZNF717, ZNF789, ZNF81, ZNF843, ZNHIT1, ZNHIT3, ZNRF3, ZSCAN10

Column: 13045_2020_933_MOESM2_ESM.xlsx-Table_S11-Unnamed_0
Caption: Fifty two NDMM patients were consented with IRB approval for bone marrow aspirates for CD**1**  Additional file 2. Supplementary Information-2
Genes (1209): A1BG, ABCC4, ABCG2, ABHD12, ABLIM1, ABLIM2, ACACB, ACAP1, ACKR2, ACSL4, ACTA2, ACYP2, ADAMTS14, ADAP1, ADAR, ADARB1, ADAT1, ADCY1, ADCY9, ADD1, ADD2, ADGRA1, ADGRG6, ADNP, ADSL, AFG3L2, AGFG1, AGO2, AGO3, AGPAT3, AGPS, AGTPBP1, AHNAK, AIPL1, AK2, AKAP10, AKAP12, AKAP13, AKT3, ALDH6A1, ALG13, AMMECR1, ANAPC11, ANGEL2, ANKRD11, ANKRD50, ANKS1A, ANP32B, ANP32E, APH1B, APOOL, AQR, ARAP3, ARB2A, ARGLU1, ARHGAP26, ARHGAP35, ARHGAP4, ARHGAP42, ARHGAP6, ARHGDIA, ARHGEF2, ARHGEF3, ARID4B, ARID5A, ARK2C, ARL6IP6, ARMH1, ARPC5L, ARSK, ART5, ARTN, ASB10, ASH1L, ASXL1, ATAD2B, ATL2, ATP11C, ATP13A2, ATP13A4, ATP5MG, ATP5MJ, ATP8B1, AXL, BAMBI, BANP, BASP1, BCAP31, BCAR3, BCL6, BCOR, BEST2, BMP6, BMP7, BMP8B, BMPR1A, BMPR2, BPIFA2, BPNT1, BPTF, BRCC3, BRD8, BRWD1, BTBD3, BTN1A1, BUB1B, C11orf58, C20orf203, C21orf58, C2orf68, C2orf69, CA1, CACNA1F, CACNB3, CACNG6, CACYBP, CADM3, CADPS2, CALML3, CALML4, CALN1, CAPN9, CAST, CAV2, CBFA2T2, CBL, CBR4, CBX1, CBX3, CBX5, CCAR1, CCDC187, CCDC6, CCDC86, CCL5, CCND2, CCT3, CD109, CD19, CD27, CD36, CD6, CD81, CD82, CD86, CDC14B, CDC42, CDCA7L, CDH19, CDH23, CDK14, CDK5R2, CDK5RAP2, CDX1, CEBPG, CELF2, CENPV, CEP164, CEP68, CEP83, CERS3, CFAP74, CHD2, CHD7, CHRM1, CHST15, CHST2, CHSY1, CHSY3, CIB2, CIITA, CKS1B, CLCN3, CLIC2, CLIC3, CLIC6, CLIP1, CLIP3, CLSTN2, CLTA, CLTB, CLTCL1, CLUH, CMA1, CMBL, CMTM6, CNIH4, CNKSR1, CNN1, CNN3, CNOT10, CNR2, CNTN1, CNTNAP2, COA7, COA8, COL11A2, COL9A2, COMTD1, COPS8, CORO1A, CORO1B, COTL1, COX7B, CPA4, CPEB4, CREB1, CREB3L1, CREBRF, CSAD, CSNK1D, CTNS, CTSB, CTSH, CTSO, CUL4B, CUL5, CUX1, CXCL12, CXXC5, CYB561, CYFIP1, CYP1B1, CYP2A7, CYP2S1, CYRIA, DAPP1, DCAF7, DCBLD1, DCC, DCP1A, DDAH1, DDR1, DDX56, DENND4C, DEPTOR, DERL3, DGCR2, DIAPH2, DIDO1, DIP2B, DIRAS1, DIS3L2, DKC1, DLG1, DNAAF1, DNAH1, DNAH3, DNAH7, DNAI2, DNAJA4, DNAJC16, DNAJC18, DNAJC8, DNLZ, DNM1L, DOCK1, DOCK3, DOCK4, DOK5, DOP1B, DPEP1, DPH6, DPM3, DPY19L1, DPY19L4, DPY30, DPYD, DRC8, DRC9, DRD5, DRP2, DSE, DST, DTNA, DUSP22, DYNLRB1, DYRK1A, EBNA1BP2, EDNRB, EED, EFCAB7, EFNB3, EGFR, EHBP1, EHD3, EID1, EIF2S2, EIF3A, EIF3D, EIF3M, EIF4E3, EIF4G3, ELK4, ELOVL6, ENO2, ENPP2, ENTPD2, EOGT, EP400, EPB41L2, EPB42, EPC2, EPHA4, EPHA8, EPHB6, EPPK1, ERGIC1, ERI2, ERVW-1, ESCO1, ESF1, ESRRB, ETNK1, ETNK2, ETS1, ETV1, ETV6, EXOC3L2, EZH2, FA2H, FAH, FAM114A1, FAM120A, FAM149A, FAM161A, FAM171A1, FAM174B, FAM178B, FAM53A, FARP2, FARS2, FASTKD1, FBN3, FBXL18, FBXL20, FBXO21, FBXW10B, FCHO2, FCMR, FCN1, FCRL5, FFAR2, FGD4, FGD5, FGFR2, FGR, FHIP2A, FHL1, FLVCR1, FLVCR2, FMN1, FNDC3B, FOSB, FOXN1, FOXN4, FOXO3, FOXP2, FPR1, FRMD4B, FRRS1L, FSCN3, FUBP1, FUS, FUT3, FUT6, FUT7, FUT8, FXR1, FYCO1, GADD45GIP1, GALK1, GALNT10, GALNT13, GALNT2, GAPVD1, GAS6, GATA2, GATAD1, GCK, GDF5, GDPD1, GEMIN6, GFM1, GGA1, GGCX, GGNBP2, GIGYF2, GINS1, GJB4, GJC1, GNAO1, GNB1, GNG13, GNG2, GPATCH2, GPATCH4, GPBP1L1, GPM6B, GPR12, GPR173, GPR50, GPR55, GREB1, GRID1, GRPEL1, GRPR, GRSF1, GSAP, GSDME, GSPT1, GSTM5, GSTO1, GTPBP4, GUCY1A1, GUCY1B1, GULP1, GYG2, GYPA, H1-7, H2AC8, HACD1, HBG2, HBM, HCCS, HCK, HCST, HDAC9, HEATR1, HELLS, HERC5, HIF1A, HIP1, HIPK3, HIVEP3, HLA-B, HLA-DPB1, HLA-DQB2, HM13, HNF4A, HNRNPH1, HNRNPLL, HOXA1, HOXA5, HOXB3, HOXB7, HP1BP3, HPRT1, HRH3, HSPA4, HTATSF1, IARS1, ICA1, ID1, IFI16, IFI30, IFNL2, IFT122, IFT54, IGDCC3, IGF1, IGF2BP3, IGFBP6, IKBKB, IL12RB1, IL13RA1, IL2RB, IL6R, IL6ST, ILF3, IMMP2L, IMP3, INPP4A, INPP5E, INTS2, IQCK, IQGAP2, IRAG1, IRAK1, IRF4, ISG15, ITCH, ITGB2, ITGB3BP, ITGB7, ITPKB, ITPRIPL1, ITPRIPL2, JAG1, JAK1, JMJD1C, JUP, KALRN, KAT2A, KCNB1, KCNE3, KCNG2, KCNJ5, KCNMA1, KCNMB1, KCNMB3, KCNN3, KDM4B, KHDC4, KHDRBS1, KIAA0040, KIAA0513, KIAA0930, KIAA1549L, KICS2, KIF11, KIF5C, KIF9, KLF10, KLF12, KLF3, KLHDC8A, KLHL14, KLHL20, KLHL24, KLK11, KLK2, KLK4, KMT2A, KMT2C, KMT5B, KPNA6, KRABD3, KREMEN1, KRT78, LAG3, LAMA4, LAMP3, LARP1, LARP4B, LARS2, LBR, LCN10, LCNL1, LCP2, LDB2, LDHB, LDLRAD4, LDLRAP1, LGALS8, LIG3, LILRA2, LIMK2, LIMS1, LIPT1, LMF1, LMX1A, LPAR5, LRFN3, LRPPRC, LRRC32, LRRC43, LRRFIP1, LRRK1, LSM14A, LSM4, LSM7, LTAP1, LTN1, LUC7L3, LYAR, LYN, LYRM4, LZTS3, MACROH2A1, MAF, MAGI2, MAML2, MAN1C1, MAP1A, MAP3K19, MAP4, MAP4K4, MAPK12, MAPK14, MAST4, MATR3, MB21D2, MCAM, MCC, MCM4, MCM5, MCM6, MCTP1, MCTP2, MCTS1, MDM2, MDM4, MECR, MED1, MED17, MED27, MEF2C, MEGF11, MERTK, MEST, MET, METTL15, MFAP3L, MGA, MIB1, MIB2, MIEF1, MIX23, MKLN1, MLLT3, MNDA, MOB1A, MPHOSPH9, MRPL11, MRPL20, MRPL34, MRPL54, MRPS35, MSH2, MSH6, MSI2, MTDH, MTMR1, MTR, MTSS1, MTUS1, MUC5AC, MXRA7, MXRA8, MYADM, MYH11, MYLK2, MYO16, MYO1E, MYO5A, NAA25, NAA38, NADK, NADSYN1, NAP1L1, NAV2, NBEA, NCAM2, NCLN, NCOA3, NCOR2, NDNF, NDUFA12, NDUFA3, NDUFA7, NDUFAB1, NDUFB3, NDUFB7, NDUFS2, NDUFS7, NDUFV2, NECAP2, NEDD4L, NELFB, NEMP1, NFAM1, NFAT5, NFIA, NFIL3, NGLY1, NIT2, NKAP, NKD1, NLN, NLRP1, NLRP2, NLRP7, NME7, NOB1, NOL9, NOP14, NPEPPS, NPM1, NPR3, NR3C1, NRCAM, NRROS, NSD1, NSL1, NSMCE1, NTNG1, NTPCR, NTRK2, NTRK3, NUAK1, NUCKS1, NUDCD2, NUDT14, NUDT3, NUDT5, NUFIP2, NUP133, NUP153, NUP62, NUP85, NUP88, NUTM1, NVL, NXPE3, OCLN, ODF1, ODF2, OIT3, OR7A5, ORC4, OS9, OSBP2, OSGEPL1, OTUB1, OTX2, OXSM, P2RX5, P2RX7, PADI1, PAG1, PAMR1, PAPPA, PARD3, PARP1, PARP10, PARP8, PARVA, PARVG, PASK, PCMTD2, PDCD2L, PDCD6, PDE4DIP, PDK3, PDLIM7, PDS5A, PDZD8, PELI2, PFAS, PFKP, PHB1, PHF20, PHF21A, PHLDB1, PIEZO1, PIGC, PIK3C2A, PIK3C2B, PIN4, PIRT, PKIG, PKLR, PKN3, PKP1, PLA2G15, PLA2G4A, PLAAT3, PLAUR, PLBD1, PLCB1, PLCL1, PLCL2, PLEKHA6, PLEKHF1, PLEKHG1, PLPP2, PMS1, POGK, POGZ, POLD3, POLR2F, POLR2I, POU2F2, PPHLN1, PPIL3, PPM1L, PPP2CA, PPP2R2B, PPRC1, PPTC7, PRC1, PRCD, PRDM12, PRDM5, PRELID3B, PREX1, PRICKLE1, PRICKLE2, PRKACA, PRKCB, PRKD2, PRODH2, PRPF6, PRPH2, PRR13, PRR15, PRRC2C, PRSS21, PRSS8, PSAPL1, PSMB4, PSMD4, PTAFR, PTBP3, PTCD3, PTGIR, PTK2B, PTK6, PTPN22, PTPRC, PTPRG, PTPRO, PUS7, PUS7L, PXYLP1, PYGB, QSER1, RAB14, RAB28, RAB30, RAB6B, RAB8B, RABGAP1L, RABL6, RALGPS1, RANBP2, RAP1A, RAPH1, RARB, RASA3, RASEF, RASSF3, RASSF4, RASSF5, RAVER2, RBAK, RBBP5, RBBP6, RBFOX2, RBM25, RBM27, RBM39, RBM5, RBMS1, RBMX, RBMX2, RC3H2, RCAN3, REX1BD, RFK, RFTN1, RFX5, RGS12, RHAG, RHD, RHOB, RHOF, RHOH, RHOJ, RNASEH2C, RND3, RNF111, RNF208, RNF213, RNF214, RO60, ROBO1, ROR2, RORA, RPF2, RPL22, RPL35, RPL35A, RPL37A, RPP40, RPRM, RPS21, RPS24, RPS6KA5, RPS6KB1, RPS7, RPS9, RPSA, RRAGD, RREB1, RRM2, RRP1B, RSL1D1, RSRC1, RSRP1, RTN4, RTN4R, RTP4, RTP5, RUVBL1, RYK, S1PR2, SAMD12, SAMHD1, SART3, SASH1, SAXO1, SCAI, SCAMP1, SCD, SCD5, SCN8A, SCN9A, SCTR, SDHAF4, SDHB, SDK2, SEC14L1, SEC24A, SEC24D, SECTM1, SEL1L3, SELP, SERPINA1, SERPINB2, SERPINB9, SETBP1, SETD6, SETMAR, SEZ6L2, SFI1, SFN, SFRP2, SFXN3, SGK1, SGPP1, SGPP2, SH3GL3, SH3RF1, SH3RF3, SHISA8, SIMC1, SINHCAF, SIT1, SKAP2, SLA, SLAMF1, SLC12A9, SLC18A1, SLC19A1, SLC22A17, SLC22A7, SLC25A33, SLC25A5, SLC2A3, SLC2A4RG, SLC35A3, SLC37A1, SLC39A10, SLC44A2, SLC4A1, SLC4A8, SLC67A1, SLC7A8, SLC9A6, SLCO4C1, SLF2, SMAD7, SMARCA1, SMARCA2, SMARCA4, SMARCC1, SMC5, SMIM13, SMKR1, SMPDL3B, SMURF2, SNAI3, SNCA, SNN, SNRPD1, SNRPG, SNX1, SNX18, SNX5, SOCS6, SOCS7, SON, SORD, SOWAHC, SOX1, SOX13, SP4, SPAG9, SPATA32, SPATS2L, SPECC1, SPEN, SPIN3, SPINK4, SPRED2, SPRING1, SPTA1, SPTBN1, SRA1, SREBF1, SRFBP1, SRGAP2, SRPK2, SRRM2, SRSF10, SRSF7, SSH1, SSRP1, ST13, ST3GAL1, ST3GAL6, ST8SIA3, STAB1, STAG2, STAMBPL1, STAT3, STAT4, STAT5B, STIL, STING1, STK3, STK38, STK38L, STK39, STMN1, STON2, STX6, SUFU, SULT1A1, SUMO3, SUPT16H, SUSD1, SWAP70, SYN1, SYNCRIP, SYNDIG1, SYNE4, SYNGR1, SYNM, TAC3, TACC1, TACR3, TADA2A, TAF15, TAFA5, TAGAP, TALDO1, TANC1, TAOK1, TAOK3, TBC1D16, TBCE, TBL1X, TCERG1, TCF4, TCIRG1, TCL1A, TCP10L, TDO2, TECTA, TEFM, TEK, TET1, TET3, TFAP2A, TFAP2C, TGFA, TGFBR3, TGIF1, TGM3, THAP6, THBS1, THOC1, THOC2, TIMP2, TJP1, TLR6, TLR8, TMC6, TMCC3, TMCO1, TMEM14B, TMEM163, TMEM192, TMEM229B, TMEM248, TMEM255A, TMEM50B, TMEM63A, TMEM68, TMEM88, TMOD3, TNFAIP8, TNFRSF13B, TNFRSF18, TNFRSF1A, TNRC6B, TNRC6C, TNS1, TNS3, TOMM20, TOP1MT, TOP6BL, TOR1AIP1, TRA2A, TRANK1, TREML4, TRERF1, TRIM24, TRIM29, TRIM38, TRIM50, TRIQK, TRMT10A, TRNT1, TRPM6, TRPV2, TSEN2, TSHZ1, TSPO, TTBK1, TTC39A, TUFT1, TULP4, TXNDC2, TXNL1, TXNL4A, UBAC1, UBE3D, UBXN2A, UBXN8, UCMA, UNC13B, UPF1, UQCC3, UQCR11, URI1, USP1, USP12, USP14, USP31, USP36, USP42, USP7, UTP23, UTP25, UVRAG, UVSSA, VIPR1, VMA21, VNN2, VRK3, VTA1, WDFY4, WDR12, WDR19, WDR4, WIPF1, XAF1, XIAP, XKR6, XXYLT1, YES1, YY1, ZBED6, ZBTB37, ZBTB38, ZC3H4, ZC3H7A, ZC3HAV1, ZCCHC24, ZFAND6, ZIM2, ZMYND8, ZNF124, ZNF169, ZNF232, ZNF253, ZNF26, ZNF280B, ZNF281, ZNF292, ZNF367, ZNF391, ZNF420, ZNF479, ZNF503, ZNF529, ZNF536, ZNF551, ZNF562, ZNF565, ZNF566, ZNF573, ZNF638, ZNF678, ZNF709, ZNF717, ZNF765, ZNF800, ZNF827, ZNF843, ZNF846, ZNHIT1, ZNHIT3, ZNRF1, ZSWIM7
